Paper: PMC12187248
Gene lists read by software from the paper's tables and supplementary files (Rummagene). Names were converted to human gene symbols, whatever the organism studied; row order is not kept.

Column: NIHMS2090365-supplement-3.xlsx-3_Overlapping_Proteins-Unnamed_15; NIHMS2090365-supplement-3.xlsx-7_Newly_Identified_Overlaps-Unnamed_8
Genes (1776): A1BG A2M AAMP AASDHPPT ABCA2 ABCB8 ABCF2 ABCF3 ABHD11 ABHD14B ABHD6 ABI1 ABI2 ABLIM2 ABRAXAS2 ACAA2 ACADS ACADSB ACAN ACAT1 ACBD5 ACIN1 ACOT8 ACOT9 ACOX1 ACP1 ACP2 ACSBG1 ACSF3 ACSL1 ACSL3 ACSL4 ACSL6 ACSS2 ACSS3 ACTA2 ACTB ACTC1 ACTG1 ACTL6B ACTN1 ACTN4 ACTR1A ACTR2 ACY1 ACYP1 ADCY1 ADCY2 ADCY9 ADD1 ADGRB2 ADGRG1 ADGRL1 ADGRL3 ADH1B ADHFE1 ADO ADRM1 AFG3L2 AGFG1 AGFG2 AHSA1 AHSG AIDA AIF1 AIF1L AIFM3 AIMP1 AIP AK3 AK5 AKAP10 AKAP5 AKAP7 AKAP8 AKR1C1 AKR1C3 AKR7A2 AKT3 ALDH18A1 ALDH1L1 ALDH3A2 ALDH4A1 ALDH5A1 ALDH7A1 ALDH9A1 ALDOA AMPD2 ANK1 ANK2 ANK3 ANKFY1 ANKRD16 ANKRD24 ANKRD28 ANKRD29 ANXA1 ANXA11 ANXA2 ANXA3 ANXA4 ANXA5 ANXA6 ANXA7 AOC3 AP3M1 AP4S1 APEH APLP2 APOA1 APOA2 APOC3 APOD APP APPL1 ARF4 ARFGAP1 ARFGAP2 ARFIP2 ARHGAP35 ARHGAP39 ARHGDIB ARHGEF6 ARHGEF7 ARHGEF9 ARL1 ARMC10 ARPC3 ARPC5L ARVCF ASAH1 ASAP2 ASL ASNS ASPH ASPSCR1 ASRGL1 ASS1 ASTN1 ATG5 ATG7 ATG9A ATP13A1 ATP1A1 ATP1A2 ATP1B3 ATP2B2 ATP5F1A ATP5IF1 ATP5ME ATP5MG ATP5MJ ATP6AP1 ATP6AP2 ATP6V0C ATP6V1B1 ATP6V1B2 ATP6V1F ATP6V1G1 ATP6V1G2 ATP9A ATRN B2M B3GLCT B4GAT1 BAALC BABAM2 BAG2 BAG3 BAIAP2 BANF1 BASP1 BAX BBOX1 BCAM BCAP29 BCAP31 BCAR1 BCAS1 BCAS3 BCAT1 BCAT2 BCKDHA BCKDK BCL2L2 BCLAF1 BCR BDH1 BECN1 BGN BLMH BLTP1 BLVRA BNIP3L BPGM BRCC3 BRI3BP BRINP1 BSN BTBD8 BTF3 BUB3 C17orf75 C18orf32 C1QA C1QB C1QBP C1QC C1orf21 C2CD5 C4A C4B CA1 CA2 CA4 CABP1 CACNA1A CACNA1E CACNA2D2 CACNB3 CACNB4 CACNG8 CADM1 CADPS CALB1 CALB2 CALCOCO1 CALD1 CALM1 CALR CALU CAMK1 CAMK1D CAMK2A CAMK2B CAMK2D CAMKK1 CAMKV CAMLG CAMSAP3 CANX CAP1 CAP2 CAPG CAPRIN1 CAPZA1 CARMIL1 CARMIL2 CAST CAT CAV1 CAVIN1 CAVIN2 CAVIN3 CBARP CBR4 CBX5 CC2D1A CCAR1 CCDC124 CCDC177 CCDC6 CCDC90B CCDC91 CCDC92 CCDC93 CCP110 CCS CCT6A CD14 CD163 CD37 CD82 CD99 CDC37 CDC42EP1 CDH10 CDK5RAP3 CDKL5 CDS2 CELF5 CEND1 CENPE CENPF CENPV CEP170 CERS6 CES1 CFDP1 CFH CFL2 CHCHD3 CHD4 CHGA CHGB CHIT1 CHM CHMP1A CHMP1B CHMP3 CHMP4A CHMP4B CHP1 CIAO1 CIAO2B CIT CKAP4 CKB CLASP1 CLDN10 CLEC2L CLIC1 CLINT1 CLIP2 CLPB CLTA CLUH CLVS2 CMBL CMPK2 CMYA5 CNBP CNKSR2 CNKSR3 CNN1 CNNM1 CNNM2 CNNM3 CNPY3 CNRIP1 CNTFR CNTNAP2 COA3 COA7 COASY COL12A1 COL14A1 COL18A1 COL1A1 COL4A1 COL4A2 COL6A1 COL6A2 COL6A3 COMMD1 COMMD3 COPA COPG2 COPS7A COPS7B COPS8 COPZ1 COQ7 COQ9 CORO1A CORO1B CORO1C CORO2A COX15 COX4I1 COX5B COX6A1 COX6C COX7A2 COX7C CP CPE CPLX1 CPLX3 CPNE3 CPPED1 CPQ CPS1 CPT1A CRABP1 CRACDL CRAT CROCC CRP CRYBG3 CRYL1 CRYZ CSDE1 CSNK1G3 CSNK2A1 CSRP2 CTBP1 CTNNA1 CTNNA3 CTNND2 CTPS1 CTSL CTSZ CXADR CYB5B CYB5R3 CYBB CYP46A1 CYP4X1 DAAM1 DAB2IP DARS2 DBNL DBT DCAF7 DCAKD DCD DCLK2 DCN DCTN5 DCXR DDI2 DDOST DDX24 DDX3X DENND4A DESI1 DFFA DGKG DGKI DGKQ DGLUCY DHRS7B DHX15 DIABLO DIS3L2 DLG1 DLGAP2 DMAC2L DMXL1 DNAJB11 DNAJB14 DNAJB4 DNAJB6 DNAJC11 DNAJC3 DNAJC5 DNAJC8 DNM1 DOCK7 DOCK9 DOK1 DPM3 DPP7 DPP9 DPY19L1 DPY30 DSP DSTN DTD1 DTNA DTX3 DUT DYNC2H1 DYNLL1 DYNLRB1 DYNLT1 DYRK1A EARS2 ECHDC1 ECHS1 EDF1 EEF1D EEF1E1 EEFSEC EFCAB5 EFR3A EFTUD2 EGFR EHD1 EHD2 EHD4 EIF2AK2 EIF2B2 EIF3A EIF3B EIF3E EIF3F EIF3G EIF3H EIF3I EIF3M EIF4A2 EIF4A3 EIF4B EIF4EBP2 EIF4G3 EIF4H EIF5B EIF6 ELFN2 ELMOD1 ELP1 EMC1 EMC3 EMC6 EMC7 EMD EML2 ENDOD1 ENOPH1 ENTPD3 EPB41 EPB41L1 EPB41L2 EPHA4 EPHB2 EPHB6 EPHX1 EPHX2 EPM2A EPS15L1 ERAP1 ERC1 ERC2 ERGIC1 ERLEC1 ERLIN1 ERLIN2 ERP44 ESD ETFA ETHE1 EVL EXOC2 EXOC5 EXOC7 F13A1 F2 F3 FABP5 FAF1 FAM120A FAM131B FAM169A FAM234B FAM241B FASTKD4 FBL FBLL1 FBLN1 FBN1 FCGBP FDPS FDX2 FECH FERMT2 FERMT3 FGA FGB FGF12 FGG FH FHIT FHL1 FHL2 FKBP15 FKBP2 FKBP4 FLG2 FLII FLNA FLNC FLOT1 FLOT2 FMC1-LUC7L2 FMOD FMR1 FN1 FN3KRP FNTA FOXRED1 FRRS1L FSD1 FSD1L FTL FTO FUBP3 FXR1 FXR2 G3BP1 G3BP2 GAA GAB1 GABARAPL2 GABBR2 GABRA2 GABRA3 GABRB3 GABRG2 GAD1 GALE GALK1 GALM GANAB GAP43 GAR1 GART GATD1 GATM GBA1 GBA2 GC GCDH GCLM GDAP1 GDPGP1 GET1 GFM1 GFOD1 GGCT GGH GGT7 GHDC GIT2 GJA1 GJB6 GLO1 GLRX5 GLS2 GLUL GLYR1 GMFB GMPPB GNA11 GNB1 GNB2 GNB3 GNG5 GOLGA3 GOLPH3 GORASP2 GOT2 GPC1 GPD2 GPHRB GPM6A GPR158 GPR37L1 GPRIN1 GPT GPX1 GRAMD2B GRB2 GRIA1 GRIA3 GRIK2 GRIN1 GRIN2B GRM3 GRPEL1 GSK3B GSR GSS GSTM1 GSTM2 GSTM4 GSTM5 GSTP1 GUCY1A1 GYG1 GYS1 H1-0 H1-10 H1-4 H2AC21 H2AC25 H2AX H2AZ2 H2BC21 H2BC26 H3-3B H4C1 HACD2 HADH HADHA HADHB HAPLN4 HARS2 HBA2 HBB HBD HCCS HCLS1 HCN2 HDDC3 HDLBP HEBP1 HEBP2 HECW2 HEPACAM2 HEXB HGS HIBADH HIBCH HIF1AN HIGD1A HIGD2A HIP1R HIVEP3 HLA-A HLA-C HMGB2 HMGCL HNMT HNRNPA0 HNRNPA1 HNRNPA2B1 HNRNPA3 HNRNPAB HNRNPC HNRNPD HNRNPH1 HNRNPH2 HNRNPH3 HNRNPL HNRNPM HOMER1 HOMER2 HOOK3 HOPX HPCAL1 HRNR HSD17B11 HSP90AA1 HSP90B1 HSPA13 HSPA1B HSPA4L HSPA5 HSPA6 HSPA8 HSPA9 HSPB1 HSPB6 HSPB8 HSPD1 HSPE1 HSPE1-MOB4 HSPG2 HTATSF1 HTRA2 HYCC2 HYI HYOU1 IARS1 ICA1 ICAM5 IDH3B IER3IP1 IFIT1 IFIT5 IGLL5 IGLON5 IGSF21 IGSF9B ILF2 ILK IMMT INPP4B INPP5A IPO11 IQSEC1 IQSEC2 IQSEC3 ISG15 ISOC1 ISYNA1 ITFG1 ITGA6 ITGA7 ITGAV ITGB1 ITGB2 ITGB4 ITGB8 ITIH4 ITM2B ITPA ITPKA ITPR2 ITSN1 JAGN1 JAK1 JAM2 JCHAIN JMJD7 JUP KALRN KAZN KCMF1 KCNA1 KCND3 KCNN3 KCNQ2 KCTD12 KCTD16 KCTD8 KGD4 KHDRBS3 KIAA0513 KIAA1217 KIAA1549L KIAA1671 KIF2A KIF3A KLHL22 KNG1 KRT1 KRT10 KRT14 KRT2 KRT5 KRT6C KRT8 KRT9 KTN1 L3HYPDH LACTB LAMA2 LAMA5 LAMB2 LAMC1 LAMP1 LAMP5 LAMTOR1 LAMTOR5 LAP3 LARS1 LARS2 LASP1 LCP1 LDHD LETMD1 LGALS3 LGALS3BP LGI1 LHPP LIMS1 LIN7A LMAN1 LMAN2 LMCD1 LMNB1 LMNB2 LMO7 LNPEP LONP1 LPCAT1 LPP LRP1 LRP1B LRPAP1 LRRC20 LRRC7 LRRC8B LRRFIP1 LRTM3 LSM1 LSM12 LSM5 LSM8 LSS LTA4H LTF LUC7L LUM LYN LYRM7 LYRM9 LYSMD1 LZTFL1 LZTS1 MACF1 MACROD2 MACROH2A2 MAL2 MANF MAP2K6 MAP2K7 MAP7 MAP9 MAPK10 MAPK9 MAPRE1 MAPT MARCKS MARCKSL1 MARK2 MAT2A MAT2B MAVS MBNL1 MCCC2 MCRIP1 MCU ME1 ME2 MECP2 MEGF8 METAP1 METAP2 METTL26 MFF MFGE8 MFSD6 MIA2 MIA3 MICAL3 MICU3 MIEN1 MIF MIMS2 MINDY1 MIX23 MLF2 MLST8 MLYCD MMAA MMAB MMGT1 MMUT MOB1A MOGS MORC2 MOXD1 MPP1 MPP2 MPP7 MPST MRAS MROH1 MRPL1 MRPL4 MRPL46 MRPL48 MRPL50 MRPS27 MRPS7 MRPS9 MRRF MRTFB MSMO1 MSN MSRA MSRB2 MT-CO3 MT2A MT3 MTAP MTARC1 MTARC2 MTCL3 MTFR1L MTIF3 MTMR1 MTMR6 MTMR9 MTRES1 MTX1 MXRA7 MYBBP1A MYCBP2 MYEF2 MYH10 MYH11 MYH14 MYH9 MYL12A MYL6 MYL6B MYL9 MYLK MYO10 MYO1B MYO1C MYOF NAMPT NAP1L5 NBAS NBEA NCAM1 NCEH1 NCK2 NCKIPSD NCLN NCS1 NDRG4 NDUFA2 NDUFA7 NDUFAF1 NDUFAF2 NDUFAF4 NDUFAF6 NDUFB10 NDUFS6 NDUFV3 NEBL NECAB1 NECAP1 NEFH NEGR1 NEK7 NEO1 NES NEU3 NF1 NFASC NGEF NGLY1 NHERF1 NHERF2 NID1 NID2 NIF3L1 NIN NIPSNAP1 NIPSNAP3A NIPSNAP3B NISCH NIT1 NIT2 NKIRAS1 NLGN2 NLGN3 NLGN4Y NME3 NMRAL1 NOMO2 NONO NOVA2 NPC1 NPC2 NPM1 NPR1 NPTN NPTX1 NPTXR NQO1 NQO2 NRBP2 NRIP2 NRXN1 NSDHL NSF NT5C NT5DC3 NT5E NTM NTNG2 NTRK2 NUAK1 NUBP2 NUBPL NUCB1 NUCB2 NUCKS1 NUDCD1 NUDCD2 NUDT16 NUDT16L1 NUDT21 NUMB NUP133 NUP155 NUP205 OAT OCRL OGDHL OGFRL1 OGN OLFML1 OLFML3 OPA1 OPLAH OSBPL6 OSBPL8 OSTF1 OXCT1 OXR1 OXSM OXSR1 P2RY12 P4HB PABPC1 PACSIN2 PALLD PALM PANK4 PANX1 PARVA PBDC1 PBXIP1 PCBD2 PCDH10 PCDHGA8 PCK2 PCLO PCNP PCP4 PCP4L1 PCSK1N PCSK2 PCYOX1 PCYOX1L PCYT1A PDCD10 PDE4A PDE4D PDE4DIP PDE6D PDGFRB PDHX PDIA3 PDIA4 PDIA6 PDLIM3 PDLIM5 PDP1 PDS5B PELO PEX11B PFDN4 PFKFB2 PFN1 PFN2 PGM3 PGRMC2 PGS1 PHB2 PHYHD1 PHYHIPL PIK3C3 PIK3CA PIK3R1 PITPNC1 PITPNM1 PITPNM2 PKIA PKM PKP1 PLCB1 PLCL2 PLCXD3 PLD3 PLEC PLEKHA6 PLIN4 PLLP PLPPR4 PLSCR4 PLXNA2 PLXNB2 PLXNB3 PLXND1 PMPCB PNCK PNKD PNPLA8 PNPT1 PODXL POMGNT2 PON2 POR POTEE PPA2 PPAT PPFIA1 PPFIA3 PPFIA4 PPID PPIH PPIL3 PPM1B PPOX PPP1R12A PPP1R12B PPP1R12C PPP1R14C PPP1R8 PPP1R9A PPP1R9B PPP2R2C PPP2R5A PPP3CC PPTC7 PRCP PRDX2 PRDX4 PRELP PREX1 PRKACA PRKAR1B PRKAR2A PRKAR2B PRKCA PRKCB PRKCSH PRMT5 PRNP PRODH PRPF8 PRPS2 PRR36 PRRT2 PRXL2A PSAP PSD PSD3 PSMA2 PSMA3 PSMA5 PSMA6 PSMA7 PSMB3 PSMB4 PSMC3 PSMC4 PSMC5 PSMD1 PSMD3 PSMD9 PSME2 PSME3 PSMG1 PSPC1 PSPH PTBP1 PTBP2 PTDSS1 PTGFRN PTGR3 PTK2 PTMS PTPN23 PTPRE PTPRF PTPRK PTPRN2 PTRH2 PUF60 PURB PVALB PYGL PYGM QNG1 QPRT RAB11B RAB1A RAB21 RAB22A RAB27B RAB2B RAB37 RAB39B RAB3B RAB5A RAB5B RAB5C RAB6A RAB6B RAB8B RAB9A RABEP1 RABGEF1 RABGGTB RABIF RABL6 RALGAPB RANBP2 RANBP3 RANBP9 RAP1A RAP2A RAPGEF2 RAPGEF4 RAPGEF5 RASGRF1 RBBP7 RBBP9 RBFOX1 RBKS RBM8A RBMXL1 RBSN RBX1 RCAN2 RCC1 RCN1 RCN2 RECQL REEP2 REEP5 RENBP RER1 RETREG2 RFK RGS7BP RHBDD2 RHEB RIC8A RILPL1 RIMBP2 RIMS1 RIMS3 RLBP1 RMDN1 RMDN2 RMND5A RNF11 RNF123 RNF126 RNF141 RNF7 RNMT RNPEP RNPS1 ROCK2 ROMO1 RP2 RPA1 RPA3 RPH3A RPL10 RPL13 RPL14 RPL15 RPL17 RPL18 RPL19 RPL24 RPL26 RPL27 RPL27A RPL28 RPL29 RPL3 RPL31 RPL32 RPL35 RPL35A RPL38 RPL4 RPL6 RPL7A RPL8 RPLP1 RPLP2 RPN1 RPN2 RPRD1B RPS10 RPS10-NUDT3 RPS15A RPS16 RPS21 RPS23 RPS24 RPS25 RPS28 RPS3 RPS6 RPS6KA3 RPS6KA5 RRAGC RRAS RSL1D1 RSU1 RTL9 RTN4IP1 RUFY1 RUNDC3A RUVBL1 RUVBL2 S100A1 S100A10 S100A11 S100A6 SAA1 SAA2 SACS SAE1 SAFB SAMHD1 SAR1A SART3 SCARB2 SCFD2 SCG2 SCG3 SCG5 SCIN SCLY SCN1A SCN1B SCN3B SCN4B SCO2 SCRIB SCRN2 SDCBP SDHAF4 SDR39U1 SDSL SEC23IP SEC24B SEH1L SEL1L SELENBP1 SENP8 SEPHS1 SEPTIN3 SEPTIN5 SEPTIN6 SEPTIN7 SERINC1 SERINC3 SERPINA1 SERPINA3 SERPINC1 SERPINE2 SERPINH1 SETD2 SEZ6L2 SF1 SF3A2 SF3A3 SF3B2 SF3B4 SFN SFPQ SFXN5 SGIP1 SH3BGRL SH3BGRL2 SH3BGRL3 SH3GL2 SH3PXD2A SHANK1 SHANK2 SHC2 SHFL SHISA7 SHMT2 SHROOM2 SIAE SIPA1L1 SIRPA SIRT2 SKP1 SLC12A5 SLC12A6 SLC14A1 SLC15A2 SLC16A1 SLC16A2 SLC16A7 SLC17A6 SLC18B1 SLC1A2 SLC1A4 SLC24A2 SLC25A13 SLC25A20 SLC25A25 SLC25A40 SLC25A42 SLC25A46 SLC27A4 SLC2A13 SLC2A5 SLC32A1 SLC35F6 SLC39A12 SLC3A2 SLC41A3 SLC4A1 SLC4A8 SLC6A1 SLC6A11 SLC6A17 SLC75A1 SLC7A11 SLC7A14 SLC7A2 SLC7A5 SLC8A1 SLK SLMAP SMARCA2 SMARCA5 SMARCC2 SMARCE1 SMIM13 SMOC1 SMU1 SMYD5 SNAP23 SNAP29 SNRPA SNRPD1 SNRPE SNTA1 SNTB2 SNU13 SNX12 SNX15 SNX17 SNX30 SNX4 SNX9 SOD2 SORBS1 SORBS2 SORCS2 SORL1 SOX5 SPARC SPART SPATS2L SPCS3 SPG7 SPHK2 SPIRE1 SPOCK1 SPOCK2 SPON1 SPTA1 SPTAN1 SPTB SPTBN4 SQSTM1 SRFBP1 SRGAP2 SRI SRP19 SRP68 SRP72 SRRT SRSF1 SRSF2 SRSF3 SRSF4 SRSF7 SSBP2 SSR1 SSR4 SSRP1 SST SSU72 STAMBP STAT1 STAT3 STAU1 STIP1 STK24 STK38L STMN3 STOM STOML2 STON2 STRADA STT3A STT3B STUB1 STX16 STX1B STX5 STX6 STXBP5 STXBP5L SUB1 SUGP2 SUOX SUPV3L1 SURF1 SVOP SYN1 SYNE1 SYNGR3 SYNM SYNPR SYT11 SYT12 SYT17 SYT2 SYT3 SYT5 SYT7 TAB1 TACC1 TAGLN TAGLN2 TAGLN3 TANC2 TAOK2 TAPT1 TBC1D13 TBC1D15 TBC1D5 TBCA TBCK TCEAL3 TCEAL5 TCEAL6 TCF25 TERF2IP TFAM TFCP2 TFG TGFBRAP1 TGM2 THEM4 THNSL1 THRAP3 THUMPD1 THYN1 TIAM1 TIMCC TIMM10 TIMM10B TIMM13 TIMM22 TIMM23B TIMM29 TIMM44 TIMM50 TIMM8A TIMM9 TK2 TLN1 TLN2 TM9SF2 TM9SF3 TMCC2 TMCO1 TMED10 TMED2 TMED5 TMED8 TMED9 TMEM109 TMEM126A TMEM132A TMEM132B TMEM205 TMEM245 TMEM43 TMEM65 TMEM70 TMLHE TMOD2 TMOD3 TMSB10 TMX1 TMX2 TMX3 TNC TNIK TNPO3 TNS1 TOLLIP TOM1L2 TOMM20 TOMM34 TOR1A TOR1AIP1 TPBG TPD52L1 TPI1 TPM1 TPM2 TPM3 TPM4 TPP1 TPR TRA2B TRAP1 TRAPPC10 TRAPPC2 TRAPPC2L TRAPPC4 TRAPPC6B TRIM25 TRIM36 TRIM46 TRIO TSC1 TSC22D2 TSG101 TSKS TSPAN7 TSR2 TTC9 TTC9C TTLL12 TTLL5 TTN TTYH3 TUBB TUBB4A TWF1 TXNDC17 TXNDC9 TYMP U2AF1 U2AF2 UBAP2L UBE2D1 UBE2N UBE2V2 UBE3C UBFD1 UBL5 UBQLN4 UFSP2 UGGT1 ULK3 UQCC2 UQCRFS1 UQCRH USE1 USP32 UTRN VAMP1 VAMP3 VASP VAT1L VBP1 VCL VCP VDAC1 VDAC2 VDAC3 VGF VIM VMP1 VPS25 VPS26C VPS37A VPS37B VPS52 VTI1B VWA5A WARS1 WARS2 WASHC5 WASL WDFY3 WDR1 WDR11 WDR26 WDR37 WDR54 WDR91 WFS1 XPNPEP1 YARS2 YBX1 YES1 YLPM1 YOD1 YTHDF3 YWHAB YWHAG YWHAH ZC3HAV1 ZC3HC1 ZER1 ZFAND2B ZFYVE1 ZFYVE21 ZMPSTE24 ZNF207 ZYG11B ZYX

Column: NIHMS2090365-supplement-3.xlsx-3_Overlapping_Proteins-Unnamed_16; NIHMS2090365-supplement-3.xlsx-7_Newly_Identified_Overlaps-Unnamed_10
Genes (2320): AAK1 AAMDC AARS1 AARSD1 ABCB1 ABCB7 ABCD3 ABCE1 ABCF1 ABHD10 ABHD12 ABHD16A ABHD17B ABL2 ABLIM1 ABLIM2 ABLIM3 ABR ABRACL ACAA1 ACACA ACAD8 ACAD9 ACADM ACADVL ACAT2 ACBD3 ACBD7 ACLY ACO2 ACOT13 ACOT2 ACOT7 ACOX3 ACP1 ACSF2 ACTN2 ACTN3 ACTR10 ACTR1B ACTR2 ACTR3 ACTR3B ADAM10 ADAM11 ADAM22 ADAM23 ADAP1 ADAR ADD1 ADD2 ADD3 ADGRB3 ADH5 ADIRF ADISSP ADK ADPRS ADSL ADSS2 AFDN AGAP1 AGAP2 AGAP3 AGK AGL AGO1 AGPAT3 AGPAT4 AGPAT5 AGPS AGRN AGT AGTPBP1 AHCTF1 AHCY AHCYL1 AHCYL2 AHNAK AHNAK2 AIMP2 AJM1 AK1 AK2 AK4 AKAP1 AKAP12 AKR1A1 AKR1B1 AKT1 ALAD ALB ALCAM ALDH16A1 ALDH1A1 ALDH1B1 ALDH2 ALDH6A1 ALDOC ALG2 ALYREF AMBP AMER2 AMPD3 AMPH ANK2 ANK3 ANKMY2 ANKS1B ANLN ANO10 ANO6 ANP32A ANP32E ANXA6 AP1B1 AP1G1 AP1M1 AP1S1 AP1S2 AP2A1 AP2A2 AP2B1 AP2M1 AP2S1 AP3B1 AP3B2 AP3D1 AP3M2 AP3S1 APBA1 APBA2 APBB1 APC APCS APEX1 API5 APIP APLP1 APMAP APOA4 APOB APOE APOL2 APOO APOOL APP APPL2 APRT AQP1 AQP4 ARCN1 ARF1 ARF5 ARF6 ARFGEF1 ARFGEF2 ARFGEF3 ARFIP1 ARHGAP1 ARHGAP21 ARHGAP23 ARHGAP26 ARHGAP32 ARHGAP44 ARHGAP5 ARHGDIA ARHGEF11 ARHGEF12 ARHGEF2 ARIH1 ARL15 ARL2 ARL3 ARL6 ARL6IP5 ARL8A ARL8B ARMC1 ARMCX3 ARMH3 ARPC1A ARPC1B ARPC2 ARPC4 ARPC5 ARPP19 ARPP21 ARR3 ARRB1 ARRB2 ARSA ASAP1 ASMTL ASPA ASPNAT ATAD1 ATAD3A ATAT1 ATCAY ATG101 ATG16L1 ATG2B ATG3 ATG4B ATIC ATL1 ATL2 ATL3 ATOX1 ATP12A ATP1A3 ATP1B2 ATP2A1 ATP2A2 ATP2B1 ATP2B2 ATP2B3 ATP2B4 ATP2C1 ATP5F1B ATP5F1C ATP5MF ATP5MF-PTCD1 ATP5MK ATP5PB ATP5PD ATP5PF ATP5PO ATP6V0A1 ATP6V0D1 ATP6V0D2 ATP6V1A ATP6V1C1 ATP6V1D ATP6V1E1 ATP6V1H ATP8A1 ATP8A2 ATPAF1 ATXN10 ATXN2L AUH AVL9 AZGP1 BABAM1 BAG6 BAIAP3 BCAN BCAS1 BCKDHB BCL2L13 BCS1L BDH2 BET1 BID BIN1 BKGD BLVRB BMPR2 BNIP2 BOLA2 BPHL BPNT1 BRK1 BROX BRSK1 BRSK2 BSCL2 BSG BST2 BTF3L4 BZW1 BZW2 C11orf58 C11orf68 C12orf57 C1QL3 C1orf198 C2CD2 C2CD2L C2CD4C C2orf69 C3 C6orf136 C8orf82 C9 CA14 CA8 CAB39 CAB39L CACHD1 CACNA2D1 CACNA2D3 CACNB1 CACNG3 CACYBP CADM2 CADM3 CADM4 CADPS CADPS2 CAMK1G CAMK2D CAMK2G CAMK2N1 CAMK4 CAMKK2 CAMSAP1 CAMSAP2 CAND1 CAND2 CANX CAPN1 CAPN2 CAPN5 CAPNS1 CAPS CAPZA2 CAPZB CARHSP1 CARM1 CARNS1 CARS1 CARS2 CARTPT CASK CASKIN1 CASP8AP2 CASTOR2 CBL CBR1 CBR3 CBS CBX1 CBX3 CCAR2 CCDC136 CCDC178 CCDC22 CCDC28A CCDC43 CCDC47 CCDC51 CCDC85A CCDC88A CCK CCNY CCSAP CCT2 CCT3 CCT4 CCT5 CCT7 CCT8 CD109 CD200 CD38 CD44 CD47 CD59 CD81 CD9 CD99 CD99L2 CDC14A CDC42 CDC42BPA CDC42EP4 CDC42SE2 CDC50A CDH11 CDH2 CDH20 CDIP1 CDIPT CDK14 CDK5 CDKN1B CDV3 CELF1 CELF2 CEP170B CEP290 CEP41 CERS1 CETN2 CFB CFL1 CHCHD4 CHCHD6 CHERP CHL1 CHMP2A CHMP5 CHMP6 CHMP7 CHN1 CHORDC1 CIAPIN1 CIRBP CISD1 CISD2 CKAP5 CKMT1A CLASP2 CLCN6 CLDN11 CLDND1 CLIC4 CLIP1 CLPP CLPTM1 CLPTM1L CLSTN1 CLTB CLTC CLTCL1 CLU CLYBL CMAS CMC1 CMPK1 CMTM5 CNDP1 CNDP2 CNIH4 CNN3 CNOT1 CNOT12 CNP CNR1 CNST CNTN1 CNTN2 CNTNAP1 CNTNAP5 COA5 COA6 COMMD10 COMMD2 COMMD4 COMMD5 COMMD9 COMT COMTD1 COPB1 COPB2 COPE COPG1 COPS3 COPS4 COPS5 COPS6 COQ10B COQ3 COQ5 COQ6 COQ8A CORO2B CORO7-PAM16 COX17 COX20 COX5A COX7A1 COX7A2L COXFA4 CPEB3 CPLX2 CPM CPNE1 CPNE4 CPNE5 CPNE6 CPNE7 CPNE8 CPSF6 CPSF7 CPT1C CPT2 CRBN CREB1 CRELD1 CRIP2 CRK CRKL CRMP1 CRTAC1 CRTC1 CRYAB CRYM CRYZL1 CS CSE1L CSNK1A1 CSNK1D CSNK1E CSNK2A2 CSNK2B CSPG5 CSRP1 CST3 CSTB CTBP2 CTIF CTNNA2 CTNNB1 CTNND2 CTPS2 CTSB CTSD CTTN CTTNBP2 CUL1 CUL2 CUL3 CUL4A CUL4B CUL5 CUTA CUTC CYB5A CYB5R1 CYB5R2 CYBRD1 CYC1 CYCS CYFIP1 CYFIP2 CYLD CYRIA CYTH2 CZIB D2HGDH DAAM2 DAGLB DARS1 DAZAP1 DBI DBN1 DBNL DCLK1 DCPH1 DCPS DCTN1 DCTN2 DCTN3 DCTN4 DCUN1D1 DDAH1 DDAH2 DDB1 DDHD2 DDRGK1 DDT DDX1 DDX17 DDX19A DDX39B DDX42 DDX46 DDX6 DEK DENND10 DENND4B DENR DGKA DGKB DGKE DGKZ DGUOK DHRS11 DHRS4 DHRS7 DHX30 DHX38 DIAPH1 DIP2A DIP2B DIP2C DIRAS1 DIRAS2 DKK3 DLAT DLD DLG2 DLG3 DLG4 DLGAP3 DLGAP4 DLST DMD DMTN DMWD DMXL2 DNAJA1 DNAJA3 DNAJA4 DNAJB1 DNAJB2 DNAJC13 DNAJC19 DNAJC6 DNAJC7 DNM1 DNM1L DNM2 DNM3 DNPEP DNPH1 DOC2A DOCK3 DOCK4 DOCK5 DOK3 DPM1 DPP10 DPP3 DPP6 DPYSL2 DPYSL3 DPYSL4 DPYSL5 DR1 DRG1 DRG2 DST DUSP3 DYNC1H1 DYNC1I1 DYNC1I2 DYNC1LI1 DYNC1LI2 DYNLL2 DYNLT3 ECH1 ECI1 ECI2 ECPAS EDC4 EEA1 EEF1A1 EEF1A2 EEF1B2 EEF1D EEF1G EFEMP1 EFHD1 EFHD2 EFNB2 EFR3B EHD3 EIF1 EIF1AX EIF1B EIF2B1 EIF2B3 EIF2B4 EIF2B5 EIF2S1 EIF2S2 EIF2S3 EIF3D EIF3J EIF3K EIF3L EIF4A2 EIF4E EIF4G1 EIF4G2 EIF5 EIF5A EIPR1 ELAVL1 ELAVL2 ELAVL3 ELAVL4 ELMO1 ELMO2 ELOB ELOC ELP2 EMC2 ENAH ENO1 ENO2 ENPP2 ENPP6 ENSA ENTPD2 EPB41L1 EPB41L2 EPB41L3 EPDR1 EPHB4 EPHX4 EPM2AIP1 EPN1 EPN2 EPRS1 EPS15 ERH ERI3 ERMN ERO1A ERP29 ESD ESYT1 ESYT2 ETF1 ETFB ETFDH EVI5L EXOC1 EXOC3 EXOC4 EXOC6B EXOC7 EXOC8 EXOG EZR F8 F8A3 FAAH FABP3 FABP7 FAF2 FAH FAHD1 FAHD2A FAHD2B FAIM2 FAM107A FAM107B FAM114A2 FAM162A FAM171A1 FAM171A2 FAM171B FAM177A1 FAM3C FAM81A FARP1 FARSA FARSB FAS FASN FBXL16 FBXL18 FBXL20 FBXO2 FBXO21 FBXO3 FBXO41 FBXO44 FBXW7 FCSK FDXR FERRY3 FGF1 FGFR1OP2 FIBP FIS1 FKBP1A FKBP1B FKBP3 FKBP8 FLNB FMNL2 FN3K FNBP1 FNTB FOLH1 FRY FRYL FSCN1 FUBP1 FUNDC2 FUS FXYD1 FXYD6 FXYD7 FYN G6PD GABRA1 GABRA5 GABRB1 GABRB2 GAD2 GAK GALNT8 GAMT GAN GAPDH GAPVD1 GAS7 GBE1 GBF1 GCA GCHFR GCLC GCN1 GCSH GDA GDAP1L1 GDI1 GDI2 GDPD1 GET4 GFAP GFER GFRA2 GFUS GGA1 GGA3 GGPS1 GID8 GIPC1 GIPC2 GIT1 GK GK2 GLB1 GLG1 GLIPR2 GLMN GLOD4 GLRX GLRX3 GLS GLTP GLUD1 GM2A GMDS GMPPA GMPR GMPR2 GNA13 GNAI1 GNAI2 GNAI3 GNAL GNAO1 GNAQ GNAZ GNB1 GNB2 GNB4 GNB5 GNG10 GNG12 GNG2 GNG3 GNG4 GNG7 GNL1 GNPDA1 GNPDA2 GOLGA2 GOLGA7B GON7 GOPC GOSR2 GOT1 GPD1 GPD1L GPI GPM6B GPN1 GPRC5B GPS1 GPSM1 GPX4 GRHPR GRIA2 GRIA4 GRID1 GRIPAP1 GRK2 GRM2 GRM5 GRSF1 GSDME GSK3A GSKIP GSN GSPT1 GSTK1 GSTM3 GSTO1 GSTP1 GSTT1 GSTT2B GSTZ1 GTF2I GTPBP1 GUCY1A2 GUCY1B1 GUK1 H1-2 H2BC14 HABP4 HACD3 HACE1 HAGH HAPLN1 HAPLN2 HARS1 HBA2 HBD HBG2 HBS1L HCN1 HDAC11 HDAC2 HDDC2 HDGF HDGFL2 HDGFL3 HDHD2 HDHD3 HEATR5B HECTD3 HECTD4 HELLS HEPACAM HERC4 HHATL HID1 HIKESHI HINT1 HINT2 HINT3 HIP1 HIVEP1 HK1 HLA-A HLA-DRA HMGB1 HMGCS1 HMOX2 HNRNPDL HNRNPF HNRNPK HNRNPLL HNRNPR HNRNPU HNRNPUL1 HNRNPUL2 HOOK3 HP HP1BP3 HPCA HPCAL4 HPRT1 HPX HRAS HSBP1 HSD17B10 HSD17B12 HSD17B4 HSD17B8 HSDL1 HSDL2 HSP90AB1 HSPA12A HSPA2 HSPA4 HSPA8 HSPBP1 HSPH1 HTATIP2 HTRA1 HTT HUWE1 IAH1 IARS2 IBA57 ICAM1 IDH1 IDH2 IDH3A IDH3G IDI1 IDS IFT25 IFT27 IFT56 IGBP1 IGSF8 ILF3 IMMT IMPA1 IMPACT IMPDH2 INF2 INPP1 INPP4A IP6K1 IPO5 IPO7 IPO9 IRGQ ISCA1 ISCA2 ISCU ISLR2 ISOC2 ITCH ITGA2 ITGAM ITIH1 ITIH2 ITM2C ITPK1 ITPKB ITPR1 ITSN2 IVD JAM3 JOSD2 KARS1 KATNAL1 KATNAL2 KATNB1 KBTBD11 KCNA2 KCNAB2 KCNIP4 KCNJ10 KCNMA1 KDM1A KDSR KHDRBS1 KHSRP KIF1A KIF21A KIF3B KIF5A KIF5B KIFAP3 KIFBP KLC1 KLC2 KLC4 KLK6 KPNA1 KPNA3 KPNA4 KPNA6 KPNB1 KRAS KRT79 KRT85 KYAT1 KYAT3 L1CAM L2HGDH LACTB2 LAMP2 LAMTOR2 LAMTOR3 LAMTOR4 LANCL1 LANCL2 LARP1 LCMT1 LDHA LDHAL6A LDHB LETM1 LGALS1 LGALSL LGI3 LGI4 LIMCH1 LIMK1 LIN7B LIN7C LINGO1 LIPE LLGL1 LMNA LMTK3 LOC400499 LPCAT4 LPGAT1 LRG1 LRPPRC LRRC40 LRRC47 LRRC4B LRRC57 LRRC59 LRRC73 LRRC8A LRRFIP1 LRSAM1 LSAMP LSM2 LSM3 LSM4 LTN1 LUC7L3 LUZP1 LY6E LY6H LYNX1 LYPLA1 LYPLA2 LYPLAL1 LYRM4 LYSMD2 LZIC M6PR MACROD1 MACROH2A1 MADD MAEA MAG MAGI1 MAGI2 MAGOH MAN2A2 MAN2C1 MAOA MAOB MAP1A MAP1B MAP1LC3A MAP1LC3B MAP1S MAP2 MAP2K1 MAP2K2 MAP2K4 MAP3K5 MAP4 MAP4K4 MAP6 MAP6D1 MAP7D1 MAP7D2 MAPK1 MAPK1IP1L MAPK3 MAPK8IP3 MAPRE2 MAPRE3 MAPT MARCHF5 MARK1 MARK3 MARK4 MARS2 MAST1 MAST3 MBLAC2 MBOAT7 MBP MCAM MCCC1 MCEE MCF2L MCTS1 MCUR1 MDH1 MDH2 MDK ME3 MEAK7 MECR MEGF9 MESD MEST MFN1 MFN2 MGLL MGRN1 MGST1 MGST3 MICOS10 MICOS13 MICU1 MIGA1 MIMS1 MINK1 MLC1 MLEC MLLT11 MMS19 MOB2 MOCS2 MOG MON2 MOSPD2 MPC1 MPC2 MPDU1 MPI MPRIP MRI1 MRPL37 MRPL44 MRPL49 MRPL53 MRPS22 MSI2 MT-ATP6 MT-ATP8 MT-CO1 MT-CO2 MT-ND1 MT-ND4 MT-ND5 MT-ND6 MT1E MT1F MT1H MTCH1 MTCH2 MTDH MTHFD1 MTIF2 MTM1 MTMR12 MTMR2 MTOR MTPN MTSS2 MTURN MTX2 MTX3 MVD MVP MYADM MYDGF MYG1 MYO18A MYO1D MYO5A MYO6 NAA10 NAA15 NACA NADK2 NAGK NANS NAP1L1 NAP1L4 NAPA NAPB NAPEPLD NAPG NAPRT NARS1 NAXD NAXE NCALD NCAM1 NCAM2 NCAN NCBP1 NCDN NCKAP1 NCOA7 NDEL1 NDRG1 NDRG2 NDRG3 NDRG4 NDUFA1 NDUFA10 NDUFA11 NDUFA12 NDUFA13 NDUFA3 NDUFA5 NDUFA6 NDUFA8 NDUFA9 NDUFAB1 NDUFAF3 NDUFB1 NDUFB11 NDUFB3 NDUFB4 NDUFB5 NDUFB6 NDUFB7 NDUFB8 NDUFB9 NDUFC2 NDUFS1 NDUFS2 NDUFS3 NDUFS4 NDUFS5 NDUFS7 NDUFS8 NDUFV1 NDUFV2 NEBL NECAB2 NECTIN1 NEDD4L NEDD8 NEFL NEFM NEMF NENF NFASC NFU1 NIF3L1 NINJ2 NIPA1 NIPSNAP2 NLN NLRX1 NME1 NME2 NMT1 NNT NOL3 NOP56 NOP58 NOVA1 NPDC1 NPEPPS NPLOC4 NPTN NPY NRAS NRBP1 NRCAM NRDC NRGN NRN1 NRXN3 NT5C2 NT5DC1 NTMT1 NTPCR NUDC NUDCD3 NUDT14 NUDT2 NUDT3 NUDT4 NUDT5 NUMA1 NUMBL NUP93 NUTF2 OCIAD1 OCIAD2 ODF2 OGA OGDH OGFR OGT OLA1 OLFM1 OLFM3 OMG OPA3 OPALIN OPCML OPHN1 ORM1 ORM2 OSBP OSBPL10 OSBPL1A OSBPL2 OSBPL9 OSCP1 OSGEP OTUB1 OTUD7B P2RX7 PA2G4 PABPC1L2A PABPC4 PABPN1 PACS1 PACS2 PACSIN3 PADI2 PAFAH1B1 PAFAH1B2 PAFAH1B3 PAG1 PAICS PAIP1 PAK1 PAK2 PAK3 PAK5 PALM2AKAP2 PAM PAM16 PANK2 PARK7 PARP1 PARS2 PC PCBD1 PCBP1 PCBP2 PCCA PCCB PCDH1 PCDH7 PCDH9 PCMT1 PCYT2 PDAP1 PDCD6 PDCD6IP PDE12 PDE1A PDE1B PDE1C PDE2A PDHA1 PDHB PDIA3 PDK2 PDK3 PDPK1 PDPR PDXP PEA15 PEBP1 PECAM1 PEF1 PEX14 PEX19 PEX5L PFAS PFDN1 PFDN2 PFDN5 PFDN6 PFKL PFKM PFKP PGAM1 PGAM2 PGAM5 PGBD5 PGK1 PGLS PGM1 PGM2 PGM2L1 PGP PGRMC1 PHACTR1 PHAF1 PHB1 PHF5A PHGDH PHKA1 PHLDA3 PHPT1 PHYHIP PI16 PI4K2A PI4KA PICALM PICK1 PIGBOS1 PIGK PIGT PIK3CB PIK3R4 PIM1 PIN1 PIN4 PIP4K2A PIP4K2B PIP4K2C PIP4P1 PIP4P2 PIP5K1C PITHD1 PITPNA PITPNB PITPNM3 PITRM1 PJA2 PKM PKP4 PLA2G6 PLAA PLCD1 PLCD3 PLCG1 PLCL1 PLEC PLEKHA1 PLEKHA2 PLEKHA5 PLEKHB1 PLEKHO2 PLIN3 PLP1 PLPBP PLPP3 PLS3 PLXDC2 PLXNA1 PLXNA4 PLXNB1 PMM1 PMP2 PMPCA PMVK PNMA2 PNMA8B PNP PNPO POLDIP2 POLR2B POLR2H POLR2I POLR2M PPA1 PPCS PPEF1 PPFIA2 PPIA PPIB PPIF PPIG PPIL1 PPM1A PPM1E PPM1F PPM1H PPM1K PPM1L PPME1 PPP1CA PPP1CB PPP1CC PPP1R14A PPP1R1A PPP1R1B PPP1R2 PPP1R21 PPP1R7 PPP2CA PPP2CB PPP2R1A PPP2R2A PPP2R2D PPP2R5B PPP2R5C PPP2R5D PPP2R5E PPP3CA PPP3CB PPP3R1 PPP5C PPP6C PPP6R2 PPT1 PRAF2 PRDX3 PRDX5 PRDX6 PREB PREPL PRKAA1 PRKAA2 PRKAB1 PRKAB2 PRKACB PRKACG PRKAG1 PRKAG2 PRKAR1A PRKCB PRKCD PRKCE PRKCG PRKCI PRKDC PRKRA PRMT1 PRMT8 PRPF19 PRPF6 PRPS1 PRPSAP1 PRPSAP2 PRRT1 PRRT3 PRTFDC1 PRUNE1 PRUNE2 PRXL2B PSD3 PSIP1 PSMA1 PSMA4 PSMB1 PSMB2 PSMB5 PSMB6 PSMC1 PSMC2 PSMC6 PSMD10 PSMD11 PSMD12 PSMD13 PSMD14 PSMD2 PSMD4 PSMD5 PSMD6 PSMD7 PSMD8 PSME1 PSMF1 PTEN PTGDS PTGES2 PTGES3 PTGR1 PTGR2 PTK2B PTMA PTN PTP4A2 PTPA PTPMT1 PTPN11 PTPN9 PTPRA PTPRD PTPRN PTPRS PTPRT PTPRZ1 PTRHD1 PUDP PURA PXK PYCR3 PYGB PYM1 QDPR QKI RAB10 RAB11FIP1 RAB12 RAB14 RAB15 RAB18 RAB1B RAB23 RAB24 RAB2A RAB31 RAB33A RAB35 RAB3C RAB3D RAB3GAP1 RAB3GAP2 RAB4A RAB4B RAB7A RAB9B RABGAP1 RABGAP1L RABGGTA RAC1 RACK1 RAD23A RAD50 RAE1 RALA RALB RALBP1 RALGAPA1 RALY RALYL RAN RANBP1 RANBP6 RANGAP1 RAP1B RAP1GAP RAP1GAP2 RAP1GDS1 RAP2B RAP2C RAPH1 RARS1 RASA1 RASA2 RASAL1 RASAL2 RASGRF2 RBBP4 RBM12 RBM14 RBM3 RBM39 RBMX RBP1 RCAN1 RDH11 RDH13 RDH14 RDX REEP1 RELA RELCH REPS1 REPS2 RETREG3 RFTN1 RFTN2 RGN RGS17 RGS6 RHOA RHOB RHOG RHOT1 RHOT2 RIDA RIMOC1 RIMS2 RINT1 RMC1 RMDN3 RMND1 RNASE1 RNF170 RNF213 RNF214 RNH1 ROGDI RPA2 RPE RPL10A RPL11 RPL12 RPL13A RPL18A RPL21 RPL23 RPL30 RPL36 RPL36AL RPL37A RPL7 RPL9 RPLP0 RPRD1A RPS11 RPS12 RPS13 RPS14 RPS15 RPS17 RPS18 RPS19 RPS2 RPS20 RPS26 RPS27 RPS29 RPS3A RPS4X RPS5 RPS6KA2 RPS7 RPS8 RPS9 RPSA RPTOR RRAGA RRAS2 RRBP1 RRM2B RTCA RTCB RTKN RTN1 RTN3 RTN4 RTN4RL2 RTRAF RTTN RUFY3 RUSF1 RYR2 S100A13 S100A16 S100A4 S100B SACM1L SAMM50 SAP18 SAR1B SARM1 SARNP SARS2 SBDS SBF1 SCAI SCAMP1 SCAMP2 SCAMP3 SCAMP4 SCAMP5 SCCPDH SCD5 SCFD1 SCG5 SCN2A SCN2B SCO1 SCOC SCP2 SCRN1 SCRN3 SCYL1 SCYL2 SDHA SDHB SEC13 SEC14L2 SEC23A SEC24C SEC31A SEC61B SELENOI SELENOO SELENOW SEMA4D SEMA7A SEPTIN10 SEPTIN11 SEPTIN4 SEPTIN5 SEPTIN7 SEPTIN8 SEPTIN9 SERBP1 SERPINB1 SERPINB6 SERPINB9 SERPINF1 SERPING1 SERPINI1 SESTD1 SEZ6L SF3A1 SF3B1 SF3B3 SFXN1 SFXN3 SGSM1 SGTA SGTB SH2D5 SH3GL3 SH3GLB1 SH3GLB2 SH3KBP1 SHANK3 SHC3 SHMT1 SHOC2 SHTN1 SIK3 SIRT2 SIRT3 SIRT5 SKIC2 SKIC3 SKIC8 SLC12A2 SLC17A7 SLC20A2 SLC22A23 SLC25A1 SLC25A10 SLC25A11 SLC25A12 SLC25A22 SLC25A23 SLC25A24 SLC25A27 SLC25A3 SLC25A4 SLC25A5 SLC25A6 SLC27A1 SLC30A1 SLC30A3 SLC30A9 SLC38A2 SLC39A10 SLC39A6 SLC43A2 SLC44A1 SLC44A2 SLC4A4 SLC60A1 SLC6A7 SLC7A8 SLC8A2 SLC9A1 SLC9A6 SLIRP SMAD2 SMAD4 SMAP1 SMAP2 SMARCD2 SMC1A SMC3 SMIM20 SMPD3 SMS SNAP25 SNAP91 SNAPIN SNCA SNCB SNCG SNF8 SNPH SNRNP200 SNRNP40 SNRNP70 SNRPC SNRPD2 SNRPD3 SNRPF SNRPG SNRPN SNTB1 SNX1 SNX2 SNX3 SNX32 SNX5 SNX6 SOD1 SOD2 SOD3 SORD SORT1 SPAG9 SPARCL1 SPAST SPATA2 SPATA20 SPCS2 SPECC1 SPP1 SPR SPRYD4 SPRYD7 SPTAN1 SPTBN1 SQOR SRCIN1 SRGAP3 SRI SRM SRP14 SRP54 SRPK2 SRPRB SRR SRRM1 SRRM2 SRSF10 SRSF9 SSB SSBP1 ST13 STAM STAM2 STAMBPL1 STAT5B STAT6 STIM1 STK11 STK39 STMN1 STMN2 STRAP STRIP1 STRN STRN3 STRN4 STUM STX12 STX1A STX4 STX7 STX8 STXBP1 STXBP3 STXBP6 SUCLA2 SUCLG1 SUCLG2 SUGT1 SULT1A1 SULT4A1 SUMF2 SUMO3 SUN2 SUPT16H SURF4 SV2A SV2B SVIP SWAP70 SYAP1 SYN1 SYN2 SYN3 SYNCRIP SYNGAP1 SYNGR1 SYNJ1 SYNJ2BP SYNPO SYNRG SYP SYT1 SZT2 TACO1 TAF15 TALDO1 TAMM41 TANC1 TANGO2 TAOK1 TAOK3 TARDBP TARS1 TAX1BP1 TBC1D10B TBC1D17 TBC1D24 TBC1D4 TBC1D7 TBC1D9B TBCB TBCC TBCD TBCE TBK1 TCEA1 TCP1 TCP11L1 TDRKH TECPR1 TECPR2 TECR TESC TF TFRC TGFBI THEM6 THEMIS THOP1 THY1 TIAL1 TIAM2 TIGAR TINAGL1 TIPE3 TIPRL TJP1 TJP2 TKFC TKT TMED4 TMED7-TICAM2 TMEM11 TMEM163 TMEM178B TMEM33 TMEM35A TMEM41B TMOD1 TMPO TMSB4X TMT1A TMX4 TNPO1 TNPO2 TNR TNS3 TOM1 TOM1L2 TOMM22 TOMM70 TOP1 TOP2B TP53BP1 TP53BP2 TP53I11 TP53RK TPD52 TPD52L2 TPM4 TPP2 TPPP TPPP3 TPRG1L TPT1 TRAPPC1 TRAPPC11 TRAPPC3 TRAPPC5 TRAPPC9 TRIM2 TRIM23 TRIM28 TRIM3 TRIM54 TRIM9 TRMT10C TRMT112 TRNT1 TRPV1 TSC2 TSC22D1 TSC22D3 TSC22D4 TSFM TSLIG3A TSLIG3B TSNAX TSPAN15 TSPYL4 TST TTC1 TTC39C TTC7B TTPAL TTR TTYH1 TUBA1A TUBA1B TUBA3D TUBA4A TUBA8 TUBAL3 TUBB2A TUBB3 TUBB4A TUBB4B TUBB8 TUBG2 TUSC2 TWF2 TXN TXN2 TXNL1 TXNRD1 TXNRD2 UAP1 UBA1 UBA2 UBA3 UBA5 UBA6 UBAC1 UBC UBE2D2 UBE2F UBE2H UBE2I UBE2K UBE2L6 UBE2M UBE2O UBE2Q1 UBE2V1 UBE2Z UBE3A UBE4A UBL4A UBLCP1 UBQLN1 UBQLN2 UBR1 UBR2 UBR3 UBR4 UBTF UBXN1 UBXN4 UCHL1 UCHL5 UFD1 UFL1 UFM1 UGP2 UGT8 UNC13A UNC79 UPF1 UQCC1 UQCR10 UQCRB UQCRC1 UQCRQ URB2 UROD UROS USO1 USP10 USP11 USP14 USP15 USP5 USP7 USP8 USP9X VAC14 VAMP2 VAMP7 VAPA VAPB VARS1 VAT1 VCAN VCPIP1 VIPAS39 VKORC1 VPS11 VPS13A VPS13C VPS16 VPS18 VPS26A VPS26B VPS28 VPS29 VPS33A VPS35 VPS35L VPS36 VPS39 VPS41 VPS45 VPS4A VPS4B VPS50 VPS51 VPS53 VSNL1 VTA1 VTI1A VTN VWA8 VWF WASF1 WASF2 WASF3 WASHC4 WBP2 WDFY1 WDR13 WDR17 WDR41 WDR44 WDR47 WDR48 WDR7 WDR77 WDR82 WIPF3 WIPI2 WNK1 WNK2 XPO1 XPO4 XPO7 XPOT XRCC5 XRCC6 YARS1 YKT6 YTHDF2 YWHAE YWHAQ YWHAZ ZC2HC1A ZC3H15 ZDHHC5 ZFR ZNF326 ZNF365 ZNF428 ZNF484 ZRANB2 ZW10 ZZEF1
